Paper: PMC5681992
Gene lists read by software from the paper's tables and supplementary files (Rummagene). Names were converted to human gene symbols, whatever the organism studied; row order is not kept.

Column: fnins-11-00617.nxml--Bile_acid_transporter
Caption: the Takeda G protein-coupled receptor 5 (TGR5) (Maruyama et al., 2002; Kawamata et al., 200**3**)  Bile acid receptors found in the brainFXRTGR5PXRVDRGRS1PR2M3
Genes (7): SLCO1A2, ABCB11, SLC10A2, ABCC4, ABCC3, SLC22A8, SLC10A1

Column: fnins-11-00617.nxml--Bile_acid_receptors
Caption: the Takeda G protein-coupled receptor 5 (TGR5) (Maruyama et al., 2002; Kawamata et al., 200**3**)  Bile acid receptors found in the brainFXRTGR5PXRVDRGRS1PR2M3
Genes (5): NR1I2, GPBAR1, NR1H4, S1PR2, VDR
